Paper: PMC7519119 (part 1 of 2)
Gene lists read by software from the paper's tables and supplementary files (Rummagene). Names were converted to human gene symbols, whatever the organism studied; row order is not kept.

Column: 41525_2020_145_MOESM11_ESM.xlsx-CpG_CNV_5kb_2kb-Unnamed_11
Caption: Supplementary Data 9
Genes (409): CDK12, GRM7, TERF2, ANKRD37, SLC35G2, RNF144A, FBXO6, RAI14, RIF1, CARD10, ZSCAN9, PDIA3, FKBP1A, FNDC4, ADRB1, NUP133, PIGO, CYP2R1, NPRL3, SEPHS1, HLA-F, NKIRAS2, KPNA2, HMGN3, KIAA1191, DNAJC6, ATM, MYO1B, DLK1, SNCB, CNPPD1, PPP1R9A, GRB14, SRSF3, PPM1E, CRKL, TFRC, ABCA3, CORO2B, TXNL4A, TAFA2, MND1, ZDHHC6, ACAT2, PRLR, ID4, CD247, MAPK15, ULK2, PTEN, COPS3, RCBTB2, ZNF668, DNTTIP2, VWC2, INSR, GPR148, MTHFD1L, KIF9, RNF216, UNC5B, LENG1, LRRTM3, CLIC6, SCD5, DNM2, DNAJB11, RND2, HPCAL4, PER1, LAMTOR2, BAX, SLC5A1, CARD11, MRPS23, GNA12, KDM5B, DHX9, NAT9, PHETA1, FLT4, RUSC1, FBXL12, TFAP2E, TMEM184C, ADAM12, ESRP1, BIK, B4GALNT4, ATF4, CCDC69, SENP6, DHX8, ADAM22, RGS7, UBAP2, CUX2, SHMT1, MDFI, ZNF71, KIF20B, COASY, CACNG3, MYH11, ASRGL1, RIBC2, ITM2B, COL8A1, TNFRSF11B, AMD1, ATF7, CORIN, CALM3, ARHGDIA, TBCA, CYP46A1, EPHX3, RAD9A, ZNF641, CHFR, WDR7, CDK5R2, MCOLN3, FOXJ1, PCGF5, RDH10, LAMC3, PREP, EIF2AK2, CEP250, FLOT1, TPM2, DYNC1H1, ZNF236, SYNRG, HCN3, FOXO1, BUB1, CBFB, CTPS1, GBX2, NR2C1, PKNOX1, PLOD2, ARNT2, TUBA4A, EMP2, LRFN3, FANCD2, BPTF, SLC3A1, FKBP3, TUBA1B, ABTB1, HCFC1R1, MAP2K1, TET1, BORCS5, SAT2, DMXL2, CH25H, LRRC61, MRPL19, UBE2F, SCAND1, ZNF396, RNF4, VMO1, DUSP18, GPN3, UBXN2A, NPY1R, TTC33, ABCC8, NEUROD2, FEZF2, H6PD, RPP14, RHOBTB3, PPP1R10, GPRC5A, CLIC3, CGRRF1, WWTR1, ZNF213, LIMA1, RDH14, MSTO1, CDC42EP1, ZNF398, CCDC88A, DCAF4L2, WFS1, CHN2, EZH1, CCND1, UBTF, PPP1R13L, SNAP29, TOP1MT, KCNK12, NFIL3, TM2D3, CLXN, POLE4, HPS6, MRPL21, GSTT1, STC2, AXIN2, NDUFA10, SREBF1, CSNK1E, C14orf39, TLK1, AXIN1, SKP2, SHANK1, SALL4, UCHL5, ARHGEF2, VPS39, MTX1, JUP, SUGP1, MBIP, TEPSIN, NMB, CPD, RELL2, GSX2, GSTM1, APPBP2, SCARF2, MATN2, PPP4R2, RUNX3, CIRBP, PROKR2, LACTB, RNF149, STIM2, GNAS, SPAG6, CNOT11, HLA-C, MGMT, MYOZ1, LSM4, H2BC12L, MAT2B, RASGRP1, ADPRH, LPIN2, PAFAH1B2, RFX1, MCM5, SLC17A7, IGF2R, SNX17, GPATCH2L, ELMO3, SLC25A12, POMGNT1, MECOM, ZNF556, FABP3, TOM1, SIX4, CDH13, GPR75, TMEM92, RALA, LHFPL2, SON, ILF2, NDOR1, KLHL22, TUG1, WSB1, SF3B4, DNAJB14, EXO5, ELL3, RSPH6A, HOMER3, SYK, RABEPK, TSPAN9, HMGCL, C3orf52, FNTB, HS6ST3, CSMD2, CABCOCO1, SCNN1B, GPR26, HUS1, IMP4, RHPN2, SPDYA, COX10, MSI2, KCNA6, ESYT3, FBXO15, IL12A, NECAB3, SLC36A4, RNF152, FXR1, CMTM2, PSMB3, SLC25A21, ZC3H13, NEUROG1, AADAT, HAX1, NSUN6, TRABD, ANXA7, PTGER3, TMED7, ABCD3, WNT11, ATP6V1H, VPS37B, RNF141, CYB5R3, EIF5, ADCY4, STMN3, MEGF10, TMEM259, JAK3, PIGW, SLC25A4, ZNRF2, CALM2, ZNF124, MBP, TBXA2R, PTPRU, ALOX15, MAN1A2, TXNRD1, PSME4, RPS27A, RBM5, CPNE7, VIPR2, TINF2, RPL3, RPS29, THEM6, ZNF343, TSPAN13, CBX1, HSPG2, SNX16, KLK14, CAV1, GTF3C5, MXD4, BBC3, DCC, IL17RD, GATA6, FBXL5, TLE3, ZNF267, LAMP3, PSMD12, MITF, WNT4, POLR2J, ACYP2, GPR3, RIPOR1, MCCC2, UBALD1, MRAP2, RPS15A, NPTX2, WWP2, ADGRE3, ARL4A, FBXL2, RCOR1, RPL7L1, ACOT2, BOD1, STRN3, CBLN4, FAM89A, RB1, ERBB2, NCAPH, PRCC, C1QTNF1, PPARG, TTYH2, GPR39, SPATC1L, POLG, HOXD4, GOSR2, EYA4, RABIF

Column: 41525_2020_145_MOESM5_ESM.xlsx-Methylation_Expression_QTLs-Unnamed_1
Caption: Supplementary Data 3
Genes (182): COX15, MIF4GD, ARID5A, FAM161A, TMEM79, DENND4C, BOC, EIF4ENIF1, KLHL5, ERN2, ELF2, DYNC1LI2, TMIGD3, RTKN, LGALS9B, EEF2, WRNIP1, UBE4B, USP30, SERINC2, DNAJA1, ABHD2, SCD5, GHDC, SCRIB, RUMY1, HNF1A, DMAP1, GSR, MCFD2, MPND, TESPA1, PPARG, PDZK1, ADAM23, CLSPN, NLRC4, MYL4, SLC38A6, RBFOX3, NOP53, TNS3, FBXO44, DCUN1D3, NRG4, RPRD2, RAB3IL1, PLPP2, DEPDC5, CYS1, ARHGAP17, SCAND1, ANKMY1, ERAL1, UBLCP1, SLC22A7, TIAM2, STK3, QNG1, ZNF614, TICRR, GCA, CTBS, ACADS, SREK1IP1, SNX3, SAPCD2, GSTM5, ZNF771, FAM117A, RFFL, SPRED3, USP5, FRAT2, FAM221B, NEU4, DNAJC5, TAC3, MIER1, PTGES, DPYSL3, PIGL, EML3, ATP6V1H, ENDOV, TNFSF4, LBHD1, MRPL55, PARD6B, RMND5B, CHMP6, PRRT2, HNRNPA1, ZC3H7B, MYADML2, H4C11, SCIMP, ZNF623, TP53I11, SOS1, EEF1AKMT1, CRYBG2, EI24, ZFHX4, BCL10, LUZP1, RIBC2, MTHFD1, SNX18, STK17B, CPSF6, EIF4G2, RHBDL2, ALDH8A1, FAM149B1, SINHCAF, OXR1, NR1D1, SERPINB1, KYNU, PTPRF, DDT, TAX1BP3, EXO1, RBM39, ZNF143, SLC24A1, ZFAND5, C8G, GSTM1, PROSER2, CRYZL1, ZNF394, BCL6, MCM3AP, HR, SYNPO2, PARP14, TRAPPC1, ARL4A, ZNF608, NPRL3, CPNE7, PXT1, RIMKLA, CD37, PCYOX1, IGF2BP1, WIZ, POLR3F, CANT1, DYRK1A, RRP7A, WDR25, GPR83, COL6A2, RHOC, RNF19B, SH3TC1, TIMELESS, CHI3L1, SLC25A19, TAF5, INHBA, NHERF4, DNAH10, SETD9, FBXO40, ZNF436, CLCC1, PPP1R1B, NCDN, MRPL41, GZMB, KCNK1, MGAT4B, LRRC61, PHF13, CSKMT, SPATC1L, FBXO32, PPP1R14A

Column: 41525_2020_145_MOESM5_ESM.xlsx-Methylation_Expression_QTLs-Unnamed_2
Caption: Supplementary Data 3
Genes (198): ZNF771, PLK1, QNG1, PXT1, PLPP2, CHLSN, THRA, MIER1, SCAND1, NPRL3, SLC2A11, GHDC, SPATC1L, SOS1, GSR, SNX3, HNF1A, SIK3, RBFOX3, KIF7, NCDN, CYS1, FBXO40, MTHFD1, DEPDC5, GZMB, DNAJC9, LOC391322, SPIDR, ZC3H7B, CTBS, ARL4A, COL6A2, SAPCD2, ARHGAP27, ZNF432, CLSPN, PCYOX1, TIMELESS, LUZP1, CHMP6, POTEM, STIM1, MPND, WIZ, DNAH10, C10orf53, FAM117A, RHBDL2, RPRD2, STK3, GPCPD1, PLD3, PARP14, RAB3IL1, COX15, C8G, SLC38A6, MRPL55, DNM2, CSNK1D, DDT, NRG4, RRP7A, SDHAF2, SREK1IP1, EXO1, ACADS, RPL3, SERINC2, DMAP1, SETD9, DUSP28, FBXO32, CFAP44, FAM221B, MRPL41, SPRED3, PDZK1, USP5, TEAD2, EEF1AKMT1, QRSL1, CRYZL1, ATP6V1H, CANT1, CLCC1, KLHL5, CRYBG2, DHX30, TBC1D14, TESPA1, PROSER2, DNAJA1, BCL10, ELAPOR2, RIBC2, RBM39, ATP5MK, ELF2, NOM1, EI24, C4B, RFFL, ZFHX4, PTGES, DPYSL3, ADORA3, CDC42BPB, ZNF623, RFX2, PPARG, ZNF143, GSTM1, SCIMP, EIF4ENIF1, ABHD2, GSTM5, SNX18, ZNF394, RGL2, DYNC1LI2, MLLT10, ZNF608, MORN1, FBXO44, MIGA1, TMEM200B, UBLCP1, PPP1R1B, IGF2BP1, WRNIP1, SLC25A19, NEU4, GATAD2B, TMEM79, PPP1R14A, RIMKLA, H4C11, DYRK1A, GSTT1, EML3, DENND4C, STK17B, TRAPPC1, TFB1M, MCFD2, TNFSF4, ZFAND5, WDR25, KCNK1, RPS8, HR, MYADML2, ARID5A, CTNS, SLC22A7, PTPRF, MIF4GD, OXR1, EHMT1, USP30, UBE4B, SLC24A1, LYRM1, SYNPO2, PARD6B, ADAM23, ATP5F1B, ERAL1, TP53I11, CPNE7, GCA, TAC3, ALDH8A1, FRAT2, CPSF6, KLHL22, RTKN, LGALS9B, RUMY1, GPR83, MYL4, RMND5B, BCL6, SH3TC1, PRRT2, FAM161A, NLRC4, CHI3L1, TNS3, RHOC, ARHGAP17, RNF19B, NHERF4, PHF13, KYNU, SERPINB1

Column: 41525_2020_145_MOESM4_ESM.xlsx-CNV-mQTL_validation-Unnamed_5
Caption: Supplementary Data 2
Genes (2084): HRH2, CCPG1, CTDSP2, RAB3D, NACC1, NEUROG1, LSAMP, CFAP20, MCM3, SPATA6L, UBAC1, PDE4C, HAL, GNMT, PI4KA, CLIP4, AQP1, SPCS2, LSM5, RUVBL1, DBNDD2, DDAH2, MDM2, CAMK2N1, RBFOX1, ARL4C, RPP38, H4C6, UHRF2, REEP6, DRAP1, CALB1, GATA4, BAGE, USP32, PDE6A, DPP7, TERF2, PLSCR4, DEK, PODN, FCHSD2, JAM2, UQCRC2, PSORS1C2, PTH2R, KCNA6, CLTA, MARK3, EIF3L, RANBP1, H4C2, PLCB1, MYT1, NPR2, CDC42EP4, GALT, EEF1D, HAS2, DTWD1, PON2, PRKAG2, MORC1, MIIP, ENTPD5, COLGALT1, DYNC1LI1, CAPNS1, FANCE, LSM10, CYFIP1, DNAJC1, ELP3, HEBP1, H2BC12L, AGFG2, NADSYN1, BAIAP2, COL7A1, CBLN2, PTPN12, CMC2, SYCP1, CACNB2, TFAP2E, CCDC8, HEY2, EIF3M, ALKBH7, PDE8B, HNRNPK, RAB32, POLR2C, TNPO1, GALNT10, SNTA1, PYGO1, PER3, WFS1, DUSP15, CLASP2, DNAJC9, ERAL1, MTF2, MPC2, SMAD9, SLC22A17, DTD2, ZNF333, NOB1, PRSS23, ARHGAP26, C10orf95, PREB, PLEKHF1, DUSP7, THAP7, ABHD5, CDK8, UBR1, EIF2AK1, CCSAP, RBM5, PAK4, COPS9, NDUFB6, BORCS6, VDAC2, BNIP1, CYBRD1, HADH, PYGO2, PIGH, ALDH1A3, VPS25, RRN3, FAM241B, ST3GAL6, SLC25A2, ADAM23, GATA5, GBX2, ZFAND2A, SFXN2, VPS37A, KCNK12, CAD, HGS, DMXL1, SH2B3, SETDB2, PIGU, SESN3, OR2V2, FAM216A, ATP7B, ZNF14, SGTA, PCGF6, NABP1, CDCA7L, NPAS4, GCC1, NRBF2, ETV6, FOXE1, EIF3C, JAKMIP3, ATP2B2, GNAO1, FLAD1, LIN7A, CACNA1C, TM2D3, CHAD, TRRAP, SLC61A1, CLSTN2, ZC3H13, NCOA2, YIPF2, MLNR, GABRA2, CRISPLD2, LOXL2, CHDH, PDIA4, DDX18, PROK2, NIP7, SLC6A11, CD81, ATP5F1B, SPAG9, THOC3, KIAA0232, PGGT1B, PANK1, TAF2, CINP, COPE, ALKBH6, ANKRD11, BACH2, ZEB2, CACNB4, CACNA1G, SHMT2, TGFB1, RAB37, NUDT14, CSMD3, RASGEF1A, MYBL1, FANCG, IRF7, RAE1, RPS13, TOP2B, TRIO, RPP25L, BFAR, BHLHE40, LIMD1, GTF3C1, MYRIP, LAMB2, SRM, NDUFS4, MCM2, SGTB, ALS2CL, UCK2, TEAD2, H4C7, CTXN1, YES1, RCN3, PLEKHA8, ZNF592, GUCY2D, HIGD1A, RAB14, MSRA, MAPK14, PADI2, SLC25A15, GLYCTK, PMPCB, SETD4, SF3B6, ARSK, FZD3, CORO1C, TMEM222, RAD54L, GON4L, NEFM, DPYSL4, M6PR, RNF19B, MRPL35, ARMC3, GOLT1A, ITGB8, PRPF38B, ADAMTS2, CALN1, VPS18, SNX14, KRT9, GADD45B, TSEN2, DYNC2LI1, CSNK1A1, TECR, ACTN2, TMEM106B, SPAG6, DHX33, OLFML2B, ZKSCAN5, NDUFAF6, SLC35A5, UBE2L3, MAML1, RUNX3, CFLAR, STX1B, GNG11, DDX56, OCIAD2, SUN2, GLRB, VASP, SULT1A1, NPY, APC, ACSL1, CTSL, NFKBIL1, GPR162, DCPS, ASH1L, IARS2, VAV2, HS6ST3, BOD1L1, BMPR1B, IARS1, RFFL, GLUD1, L3MBTL4, ITGA2, KNL1, POLE4, ZNF160, HLA-C, PACC1, GRM8, CD55, IGDCC3, RAP1B, HTRA4, FEZ1, MAL, FXYD5, RGCC, TINCR, PRUNE1, FGFR3, TCTN2, LRPPRC, GIPC1, C18orf54, CHCHD3, NDUFAB1, SNRPC, IER3IP1, RAB36, CDC42BPA, HACL1, ZFP41, COBLL1, ERF, ANKRD33, MOV10L1, SYNM, HOXD12, BTAF1, MIF, IGFBP5, FRY, SLC35E3, PCIF1, PPP4R3B, ERLEC1, GMPPA, PHF21B, TRIM4, CLCN3, TMEM54, B2M, KIF16B, CXCL12, CEP15, LRATD2, CRBN, TARBP2, MANF, ST6GALNAC3, ANAPC13, FAM13C, PTPDC1, SHISA5, SLC25A3, ZNF696, FKBP7, EIF3D, SLC36A1, FGF12, DBH, TRPV4, FKBP11, CTNNBIP1, WRAP53, PA2G4, RBM4B, KLF7, HYAL1, ATF7, LEO1, CTSZ, RASA4, SLC29A3, SLC35D2, CDH13, EPS15, SPACA1, EIF4E, BST2, CDK13, ZNF264, HSD11B2, EXO1, TATDN2, MYF6, HLA-F, KRT18, TRIB1, DKKL1, TRIM52, RPF2, ZFAND5, ZBTB5, RPLP2, RAD54B, PNMA1, TTLL6, NUCB1, KRT33B, VAV1, FHIT, SGMS1, PPTC7, SLITRK3, ZNF552, COQ7, PSMC6, MED6, FFAR1, RAP1GDS1, NEIL3, SLC7A10, NEGR1, ABCB9, ZNF10, IFT27, TRMO, PSMD2, PPP1R14C, USP29, ENTPD3, RGS7, TLR2, MICALL1, NCKAP1, CA5A, DERL2, TAF1B, ZNF200, CAMK4, PLA2G6, SPIN1, LRRC75A, ARL6, ZMYND10, PIGW, HS3ST3A1, FARS2, COX6B1, SLC1A1, SPSB4, FKBPL, KCNC3, ADPRH, GPNMB, FH, TAB1, PITX2, ANKMY1, RHEBL1, DYM, PHIP, RAB5C, PRDM12, PTPRZ1, TSLP, POLRMT, CRYBA2, SYT12, TMF1, ZNF329, KLHL5, RALY, CLNS1A, C3orf52, DNAJA4, RPL36, DVL3, C20orf96, ARHGEF11, SLC66A1, KAT2A, TUBD1, CREB3, CDC6, OSBPL5, HIC1, KCNH2, ALDOC, TRIM59, DHRS4, CA7, MATR3, ID4, RPL23, NFIX, CEP250, KL, KLK13, ZNF600, SERTAD4, ZER1, GNAS, UBAC2, ERCC2, GNG8, JAM3, RBBP5, TSPEAR, SEC11A, SERF2, CPVL, FEM1A, NUDT8, OPRK1, IMMP1L, NR2C1, SNORC, ZNF7, ITPR2, SSB, TP73, P3H3, ADAMTS9, MDC1, VEGFC, GLI4, PYCARD, STT3B, SLC6A6, C5orf15, RAI14, GTF3C6, CAB39, GGTLC1, ERLIN2, CCND1, NMI, GPX4, APLP2, PDPK1, NR6A1, ZNF428, OSBPL3, EMC1, RFX3, MRPS25, SOX8, HBQ1, RWDD2B, GET4, SH3YL1, TUBB2B, MCM10, SLC38A3, UPP1, RIOK2, KMT2C, HTRA2, MMP2, SOD2, RNH1, MATN2, IRX5, ZDHHC14, ZNF572, PPWD1, IL27RA, TMEM184C, TNFRSF10C, GOLGA2, GCSH, VAC14, CASZ1, VRK3, OPA3, PCDHGB4, RNASEH2A, PPP3CC, IFIH1, MRPS34, CYTH4, AK1, NMNAT3, CPNE6, TAF1C, ULBP2, ZNF441, MYC, GFI1, ZNF555, TSPYL5, ARID4A, WDR54, ACY1, PI4K2A, L3MBTL1, GORASP1, H2AC11, HDAC11, RPS21, BMPR2, CACFD1, PES1, MT1H, FOXI1, PRRG4, ASPSCR1, TBC1D23, ATP6V1B2, HTR3E, POU6F1, MINDY3, DMRT2, DCTPP1, MYOD1, GCH1, CYB561D1, PTGER2, DEPDC1B, DRD4, ZRANB2, BCAT1, CADM1, DNAH17, CD38, SRP68, PDIA6, DRC9, EFHD1, ARV1, NPTX1, GPR39, HOXB8, DNALI1, TMEM14B, PPP1R9A, YTHDC2, SLC6A2, FOXD3, ATP6V1H, PDCD4, FAM3C, ZSCAN1, OTP, ODF2, SRSF1, FEZF2, SGPP2, IRF3, CETN3, MACROH2A1, PDE8A, BBS9, NFATC2IP, GIP, PPP2R3A, QRFP, MTIF2, OTUD6B, CYB5D1, NICN1, ZNF624, NSD3, CELF1, KARS1, CRK, OS9, SEC61G, KITLG, HIVEP3, PLK2, EPHB3, ETV4, H2BC17, ZNF71, NRG2, PRSS21, SLF2, PXK, VHL, LYN, NMNAT1, CILP2, HSPB9, MEST, SLC6A4, ZMYND11, TTF2, SLC22A2, PCDHB6, AP2A2, LANCL2, LENG1, MTIF3, DDX5, WDR53, ATXN7, LANCL1, TMEM86B, CCDC69, DALRD3, AQP5, SOX1, DAPK1, IL12A, RFC3, FTMT, KLK4, MTCL2, C1QTNF2, STRN, ARHGAP24, TWF2, MDH1B, GRAP, LPCAT3, BBLN, GINM1, KIAA1191, NDUFA3, CBARP, WDR83OS, ZSCAN16, KLK10, SEL1L, PYCR3, PDX1, CIAO3, ARRDC1, GNPDA1, PLEKHJ1, TTC14, PRMT1, GPM6A, H2AZ1, PMM1, HOXB3, GBA1, BMP1, FOSL1, P2RX4, TSHZ3, SVIL, CKAP2, PFKL, DSEL, SMC4, UBALD2, CEBPG, CIMIP1, MAN2A2, GRSF1, DECR1, PAGR1, DZIP1, CHMP4C, JUNB, APTX, NDUFB7, ENTPD2, UBE2E3, MLLT10, LEPR, PRKCI, POLR2A, SLC35E2B, E2F7, AKTIP, RAD18, SMPD1, ANAPC4, PI4K2B, SH3BP2, ATOSB, SEZ6L, TAF5, PPP1R13L, CD86, CYP7B1, URM1, ZC3H3, UBAP1, ZNF710, UAP1, CNP, SYDE1, ZNF211, MTRES1, RPUSD1, DNAJC21, H3C2, MRPL12, NAXE, LGALS3, NFE2L3, VWC2, WDR7, IDUA, SPRING1, ISM2, CAV2, RRP15, CDCA7, FAIM, SRSF4, MT1G, USP31, NELFB, XRCC5, SLC39A13, NARS2, FZD8, NDUFA11, VGLL4, TRIM29, HSPA9, XAF1, CDC42, KIF20B, PPME1, YWHAQ, CDKN2A, DNAJB12, SLC29A2, EFNB3, RB1, MED18, ZNF467, UCK1, EFNA2, DDX4, FGFR4, DCC, ZNF596, TMBIM1, RAPGEFL1, ZNF689, NOTCH3, PRRX2, CCDC59, LARP1B, GLYR1, RBM39, CENPU, PIGG, NPHP1, HAT1, STK32B, DNAJC3, ADAP1, SUN1, HPCA, THAP2, NMD3, ZNF395, SLC27A3, CLK4, FARP1, NFKBIZ, MLST8, CTNNA2, PHGDH, SOCS2, NUP155, RCN1, DDX20, TRAF3, RHOQ, ECEL1, TC2N, CSTF1, DYDC1, DBT, ETV1, ZNG1A, H4C8, ERH, VOPP1, CRKL, BCS1L, TOP1, RAB2B, LENG9, SNAI1, NUTF2, RAB8B, EPHA8, ABCD4, THOP1, PKP2, ARFGAP3, PRPS1L1, OLA1, HFE, POLR2L, ALX4, SLC4A8, ZNF227, FASN, NABP2, HACD1, NACA, POLR2K, ZBTB7A, CHGA, SLC25A51, GRK7, RSPO2, MCAT, PYCR1, PPP6R3, NAALAD2, USP7, DCTN3, PDE3A, CDH11, SCYL3, FUS, SCT, LTO1, LCLAT1, SLC23A2, NME3, FBXO15, PHACTR2, MYBPC2, LMNB2, TMEM176B, TGFBR2, PPIG, H4C1, PLD5, KHNYN, ZNF12, ADIPOR2, VPS4A, ACBD3, AMD1, PSMD9, ANXA11, TMEM101, OLIG2, ZNF567, KIF12, OXSR1, SH2D3A, GSTP1, TBX6, PRG2, STK11, SLC25A19, PITPNA, APEX1, P4HTM, RNF44, TBX3, ICAM5, MRPL36, PDCD6, PRPSAP2, MGAT1, FUT6, RIF1, UBTD1, ZCCHC10, EIF4H, PDXK, ZMAT2, RIOK1, FOXH1, DOLPP1, IFI27L1, PTPN5, TGM1, CASP2, GLP1R, SLMAP, ANP32B, ZNF593, UNKL, CYP26C1, TMPO, CFAP70, BMERB1, KCNQ1, SIRT6, ACOT4, RPRD1B, RPL14, CNDP1, BPTF, FBXO7, DCTN5, SLC60A1, NRSN2, TOP2A, PEX14, PNPO, ZNF445, NXF1, GGT7, CLDN3, VPREB3, MRPS2, HSPA4, HINT1, THUMPD3, VPS37B, CPNE7, PHLDA2, ARF5, CMKLR1, ZMPSTE24, SYMPK, NUCLEOLIN, MMAB, SFT2D1, PPP3CB, DCHS2, PLAU, RBBP8NL, MTFR1, SALL1, BOLL, DKK1, IMPDH1, GLMN, POFUT3, FYCO1, PALM2AKAP2, GSTM1, MRPL42, ARRDC2, PDXP, TOP1MT, POGLUT2, PDAP1, MAP1B, UCHL1, EIF4A2, VASN, TRIM35, STK36, XBP1, LPCAT1, PPP6C, MRPL21, ATP12A, CDKN1C, RPL26L1, EPHA10, PRPF31, RSBN1, SUSD6, SCRN2, CRABP2, PGM5, TSG101, C9orf72, C21orf58, GRN, MUC4, MTSS1, CD14, MC1R, SLC39A3, TACR1, NOXA1, RARRES1, CEP20, MPLKIP, C9orf43, KDM1A, RINT1, PARD6G, C3orf18, TRIM36, EEF2KMT, PYGM, SMO, OSBPL8, NPDC1, CEP83, EPHB2, TPM2, INTS9, ALG8, USP4, HRK, MT3, CSNK2A1, PEG10, PITHD1, MLF2, KIF27, TXNRD1, KLF12, AP4B1, GUCY1A2, MMP21, ATP8A2, SACM1L, RNF126, DGKE, DST, TCAIM, TRUB1, ZSCAN29, RRS1, KCNK1, RNF146, SS18L1, ZNF556, SH3BGRL2, GAS1, SNRPN, ANKRD60, MINPP1, GRB10, SNX1, FMC1, PAQR4, RANGRF, TSEN54, PRDM16, HILPDA, SLC16A13, FOXL2, ZSCAN5A, TSNAXIP1, CDK7, C16orf46, CACNG6, FCSK, NTPCR, SNPH, GGCT, EGR1, CYTH2, PTPN6, TNKS2, DCUN1D4, NKD1, ITM2B, HS3ST3B1, PPP1R10, DNAJA1, STX10, MAPK15, DGAT1, TP53BP2, ZNF213, ALPI, TARS3, A4GALT, VAPB, ABCA1, SRRM2, GALNT12, NES, LRMDA, CALM2, CLDN12, PAXX, DUSP1, MRPS22, CIAO2A, FCAR, CDC42EP3, TRIM24, PTN, EEF1A2, SLC25A13, PNPT1, AZU1, TIGD1, RANGAP1, GRID2, FZR1, RASSF6, RDH10, TFPI2, HTR1B, NOLC1, ZNF503, XPA, PDCD6IP, RMND1, PACSIN2, UBA3, PCDH20, TBCB, PDF, C6orf136, ZNF32, CHIC2, GJA3, FBP2, UIMC1, PTPRO, SLC22A5, BLVRA, CCDC110, SNAPC2, PDK4, PCGF2, SUPV3L1, ZNF331, MLPH, TPPP3, NFYB, TLL2, TRH, RUNDC3B, NHLRC2, ABT1, C7orf25, SOX21, ATP6V1A, COMMD2, ARHGAP19, RAMP3, CCT8, PIP5K1A, KIFC2, APBB2, MPIG6B, NDUFV2, GLI3, CHMP2B, ACSL5, DDIT3, PRKCQ, TMEM39A, UPF2, HOXD3, DNM1, FBXL14, HSPBAP1, PDLIM3, BRAT1, NCBP2, PRRT1, EMP2, GATAD1, IRAK3, UBR7, PFDN6, IMMP2L, WNT7A, HPS6, LAPTM4A, SSBP3, WDR45B, SNRNP35, GPX3, ZCCHC24, TXNDC5, DYNC1I1, SLC7A5, MSMO1, LRPAP1, TAFA4, SGCB, GABRB1, LAMC1, KLF5, CACHD1, WDR76, LMTK2, FBLN5, HTR1E, MRC2, HES6, CSRP2, CLN8, RELL2, NDUFA12, PTGR1, ELOVL1, IRX3, WWC1, ZNF398, TNFRSF13C, DHODH, NECTIN1, GNAI1, PRMT5, LUC7L, ZNF394, GPR107, DAZAP1, LMNB1, COG3, UTF1, SIK2, DNAJC4, TPMT, GYPC, SEC14L2, POGLUT1, TNFRSF10B, ACD, RASL10B, ZNF79, MED8, CUL1, AGGF1, STAU2, PFDN5, SNAP29, ADAMTS19, DHRS7B, CDK5RAP2, ANKRD13A, PSMC2, ACSL6, FAM163A, AGPAT2, NUBP1, SAE1, THAP12, ESRP2, SPAG1, ALDH2, DNAJB9, EFCAB14, UNG, ZNF688, HDAC2, CAMK1D, SHF, RNF149, WDR17, RASGRF2, TBK1, CRABP1, NOC3L, NUDT16, NUP160, VPS26B, GMIP, YAE1, NQO2, ECT2, MAPK1, RNPS1, ZNF248, PLD2, DHPS, CD63, THAP6, RECK, FBXL12, TONSL, GPRC5B, SH2D4A, AP4M1, HOXA11, TBC1D13, NPRL3, ADH5, NPRL2, ILF3, PRLHR, KLF14, CXCL16, ZNF266, H1-2, BUB3, FKBP4, DNAJB1, ZNF597, COLEC11, STIP1, KCNJ3, TRA2B, SPICE1, BPGM, TRIM7, DDX41, VCAN, HACL2, RASSF5, WNT3, PDHB, MRRF, GEM, PLPPR2, ICAM1, IDI1, C10orf88, CATSPER1, HECTD2, ISCU, HLA-A, CHFR, IFT122, PRC1, PPIF, KIF13B, ZSCAN25, IP6K1, ATP10A, PODXL2, UNC5C, TMEM63A, FOXS1, MIMS2, ZNF124, FBXO28, FBP1, PLCXD2, STRADB, RPL29, CLCN2, IKBIP, SIAH1, ACBD6, SLC33A1, MRPL48, BTNL8, CHCHD4, ST13, CNOT8, NDRG4, GSX1, PRMT2IP, EMILIN2, PPP4R2, TMEM186, PIM1, QNG1, RASA2, MAPK11, TNIP2, UBXN4, VLDLR, BHLHA15, VWA2, FKBP2, ZNF583, NSMCE1, SLC26A8, DDOST, TCF7L2, DYRK1B, APLP1, ZBTB25, ATG16L1, KRT222, PLEKHG6, ERC1, GRP, BOK, TMPRSS3, SEMA3B, LRRC51, DNAJC14, MUC1, COPS7A, WDR3, WNK4, MED7, EXT1, ASZ1, COPRS, PNPLA7, KCNB1, NUF2, FOXA1, PSMB7, PPARD, TMEM61, SNX19, ABITRAM, PAWR, ELMO2, ADPRM, OR1F1, VKORC1L1, CKS2, SPRTN, WFDC2, WDFY3, RFT1, ADAM30, CRLS1, KAT8, MX2, FRMD5, PDLIM1, PXMP4, ADCY9, ATRNL1, SUPT5H, H3C12, DPY19L3, AADAT, DNAH8, PRDM14, CHCHD2, BECN1, LMTK1, STEAP1, SMARCA4, STOM, COL1A2, PIGL, SNCB, ABHD2, ASNSD1, RHCG, MRPL41, ALCAM, VAX2, FXR2, PSMB8, ME1, GOLGA4, PDGFD, ALDH6A1, DDX21, ACYP2, MTMR9, PTPRR, ANXA6, RELN, CEBPA, NDUFAF1, SEC24D, TRIM33, RETREG2, KHSRP, PRKCB, MTARC2, ZHX2, CYB5B, MTAP, SH3GL3, DLX5, TET1, CTBP2, ARG2, IRF2, IGFBP3, CDX2, ATOX1, EGLN3, NCS1, ST3GAL3, FAM89B, TMEM38B, TEKT2, SLC39A6, ALKBH3, TRIM62, AGMAT, RPS15A, MIF4GD, CRIM1, GPAA1, GFRA3, MIMS1, AZI2, DCK, RAPGEF3, COMMD3, PTER, ERCC5, BRWD1, LSM1, SEC22A, LAMP3, RBP4, EIF3E, RRAS, PCSK5, SLC67A1, DOCK4, IPO7, WDR31, MAFK, PKIB, LRRC61, MED27, CRH, GNAI2, CBFB, GLIPR2, ARL1, FAM53C, IFITM2, SLC16A5, CAV1, BRK1, HOXB4, ACP2, GLE1, UBE2G2, SCG2, HAND2, BRSK2, CCNJ, TM7SF3, SLC10A7, IL4R, PCDH17, SGCE, CD200, RFX6, FASTKD4, EGR3, SLC1A6, H4C12, HBA2, DR1, MYLK, RAB11FIP5, CUL7, MLLT1, XYLT1, UTP6, CSMD1, TMEM8B, TIMP2, NDST2, MIB1, H2BC9, TMEM126A, ELOVL3, P4HA2, PCM1, TSPYL4, TRAP1, UBXN8, WAPL, ADAMTSL1, DPM2, TOMM40L, TEKT3, NTRK3, RAB29, SDC2, TRNT1, ZNF134, DNPEP, GJB2, SEC23IP, DNAJC7, ZNF346, CTRC, GNL1, GADD45G, HPN, SNAP25, ANAPC11, SFXN1, APOD, NOMO1, CDC7, SCD, CERCAM, TPPP, ALDH18A1, ENPP7, CDCP1, PAPSS1, NAP1L1, DNAI2, TNK1, ZNF691, COL21A1, PLCG1, CMTM3, KCNC4, SLC25A36, RIMKLA, GPR19, KCNJ6, DDRGK1, PON3, DCTN6, ATP6V0A2, PDZRN3, AGO2, LSR, CAPN15, PNN, EEF1E1, TPX2, EFCAB13, CDC37, ZFTRAF1, SPARC, SPATA16, SUV39H2, TPSD1, ZKSCAN1, RAB20, ALG1, BCL11B, SARDH, TWIST1, C6orf89, PCDHAC1, CAMTA2, MYL9, PLPP7, EPHX2, MLLT3, FAM20A, PTPRM, FBXW9, SNTB2, UNC5A, CHST8, NFATC2, SLC34A2, HBA1, NSD1, SCTR, H2BC5, EFTUD2, FEV, SCAMP1, VIPR2, APP, UBA2, SFSWAP, LSP1, DAB2IP, ETFDH, NUDT6, PTPRN, DCAF7, CLMP, ARHGAP1, FBXO33, TPI1, ADCY4, CSRNP1, ANKRD26, CD8B, DHFR, AGFG1, LY6K, CRYGN, ZNF577, KCNK9, PCDH7, NSUN4, SYK, EREG, CASP8, PCGF5, PRKCSH, GOT2, SNCAIP, NPBWR2, MFNG, MAP2K4, KIF3B, GLS2, PPP2R5E, NUP205, H2AC20, TSPAN15, SCN4A, MRPL53, MGAT5B, TOMM40, COPS7B, CGGBP1, JOSD2, LRFN5, TRA2A, DDX31, SH3BGR, FIGNL1, ACCS, COMMD1, RSPRY1, PTDSS2, METTL9, AMDHD2, ABHD12, TM4SF1, CLIP2, BOLA1, WDSUB1, DPP3, PPP4R4, GRIA2, GALNT11, HLTF, NR1H2, PAK6, ZDHHC12, CLDN6, ITCH, PPP1CA, MED15, SPATC1L, CNPY3, MAPK6, PDE3B, SURF1, CNDP2, CLN3, RALGAPB, CDH8, NETO2, LEPROTL1, HECW1, NTRK2, NUAK1, FXR1, COTL1, NEK6, CLPX, RGL4, HYPK, DNASE2, MAP2K7, CASR, CDK4, RAB3C, RMI1, PPDPF, OSBP, FZD9, NUP43, ARL2BP, MICA, CTCF, NOL11, SMAD7, FZD1, ABCC4, GYG1, CSF1, PTPRU, JPT2, EIF1, SNRPB, LHX4, TSC2, MAP2K3, TTC22, ELANE, COL23A1, STK35, APPBP2, ADAM10, DBF4, RNF216, TAFA2, TDRD5, TRIM26, PLA2G15, ACOT8, ZNF517, IGF2, DNAH3, RBM15, AMFR, EXTL3, ERBB4, ERGIC1, GDE1, RARB, NISCH, TUFM, KCNC2, EYA1, HSD17B7, PPM1J, H4C9, CAMSAP1, BRCA2, VPS4B, CBR1, CLTC, CPSF1, GPR62, ATG5, TMEM80, C1orf56, PAK2, GPR180, OAT, CLIP1, ATP2A3, RASD2, TIGD5, SPART, SF3B2, SOX9, ZNF304, MPC1, SLIRP, MYBBP1A, GRIK1, GLB1L, MCC, PRKAG3, PFKP, HLA-B, MICU3, HDGF, ZBED4, ITFG2, ADAM17, SLC19A2, HERC5, RIPK4, SIAH2, PSMC3, SCAP, EXOSC5, ESRP1, XRCC4, MSTO1, PCYT1A, BAX, ZNF282, SUGP2, ENC1, MTF1, IGSF11, PTF1A, CAMK2N2, CYCS, KCTD15, CPSF6, PPAN, LATS1, CYC1, GP1BB, CXCL2, SMARCA5, ASCC3, ATP5MC3, NPAS3, ALG12, NTAQ1, CELF6, ABHD10, LSM7, HLCS, ADGRA2, THRB, TMEM117, PHYH, CHRNB2, RPRML, COPS6, ELAC1, PPP1R13B, LTA4H, DAP, PRKAB1, KCNQ4, MPST, H4C4, MGMT, GEMIN7, TRIM65, RNF24, SYNRG, MLLT6, FBXO32, CYP27B1, H2AC21, NFIC, CREBL2, MCM4, ARNT, NAPEPLD, SLC16A3, HNF1A, LAMTOR5, CATSPER2, ERO1A, TEF, DOLK, SRPK1, ALAD, MRFAP1, PRAC1, SAMD4A, ICA1, HMGN2, HNRNPA0, RAB27A, PCDH1, ANAPC5, SUCLA2, TBC1D19, DRD2, PRRC2A, AP3M2, ARPC4, HCN4, PPM1E, ESR1, MBD1, STRADA, OIP5, DLK1, PRCC, SLC5A5, STXBP2, TUBA1B, ARID1A, CBX1, PTEN, ZNF652, MPPED1, PDLIM7, USP15, RAD9B, CEP41, H4C16, MKNK2, TAP2, ACOT2, DCBLD2, AVEN, ZFP69B, C11orf24, SERP1, TMEM109, SLC30A9, PPP1R1A, SPC25, CIPC, FAM43B, TMEM97, GFRA1, KCNH4, PTGIR, ADAM12, RAX2, TPO, GCLM, CACNG4, PPID, BRIP1, KMT2E, CXCL14, USF1, CKB, TMEM60, GLRX2, DGCR6L, PPM1B, CNNM2, LRATD1, SLC2A10, CCDC63, RAD23A, TMEM88, DPPA3, SLC2A6, ETV5, GPX7, MAST1, PCSK1, DBI

Column: 41525_2020_145_MOESM8_ESM.xlsx-CpG_CNV_10kb_5kb-Unnamed_11
Caption: Supplementary Data 6
Genes (497): DMXL2, GPR75, UBXN2A, LENG8, VMO1, HARS2, GYPC, RNF216, RFX1, CNOT11, LIMA1, ULK2, B4GALNT4, RELL2, CALM2, HSPG2, ELAC2, PAF1, RPP14, PLOD2, FXR1, KDM5B, FAM89A, MXD4, ID4, GPRC5A, SRGAP1, PCSK1, LRRTM3, RIBC2, STMN3, FEZF2, STC2, SPIN1, UBALD1, GPN3, ZNF71, HCN3, EYA4, RALA, ANXA7, ZNRF2, OSBPL5, TET1, NEUROD2, GGH, SPRYD3, WDR7, HPS6, LAMC3, UCHL5, MCCC2, ATM, PROKR2, TSPAN13, SAT2, CBX1, CCDC69, ARL4A, TLE3, ACOT2, NECAB3, SIX4, UPF2, RGS7, RIPOR1, JAK3, KIF20B, GOSR2, MAP2K1, PKNOX1, TPM2, MRAP2, MEGF10, TMEM259, AADAT, SREBF1, COL8A1, SCNN1B, TTC33, PTGER3, TXNL4A, SNX16, RUNX3, SF3B4, PER1, CMTM2, CALM3, TOP1MT, RNF152, VWC2, ESYT3, BAX, TMED7, GSTT1, PSMD12, SPATC1L, UBTF, ZC3H13, CNPPD1, DCC, MTNR1A, PAFAH1B2, TTYH2, CNST, PPP6R3, REXO4, ADPRH, HNRNPAB, NKIRAS2, GPR26, KCNK12, ZNF592, APIP, MYO7A, HIF1A, ADGRE3, PRSS8, UBAP2, NOTCH3, CORIN, KCNA6, CSNK1E, CUX2, MAPK15, SLC17A7, WSB1, ILF2, FNDC4, HS6ST3, FBXL5, GPR3, ARL10, DHX35, WDFY2, CEP68, SNX17, C1QTNF1, RPL3, USP8, GATA6, PRKAR1A, CPD, CARD10, EGFR, TOPORS, PKDREJ, NEIL3, ATP2A2, ITM2B, TRABD, NDOR1, PSME4, JUP, COPS3, EIF4EBP3, ATF7, GRB14, ASPM, ALOX15, LPIN2, MRPL23, TAFA2, RPS29, ADAM12, FANCD2, TERF2, AXIN2, EPHX3, RNF144A, DAAM1, EZH1, NPTX2, DNAJC6, RASGRP1, ELMO3, HCFC1R1, FOXJ1, STRN3, POLR2G, ZNF556, SRSF3, DNAJB11, MND1, ANP32E, HIP1, RHPN2, THEM6, POMGNT1, CEP250, ZNF398, MYH11, RAD9A, ZNF236, CLIC3, LRFN3, SLC3A1, RDH10, MSX1, GPR148, GPATCH2L, WNT1, IL12A, GNAS, HMGCL, EHBP1, SNCB, CCND2, RABEPK, STAT5B, GBX2, KPNA2, ZNF267, OXR1, TMEM92, RCBTB2, WNT11, CCND1, IMP4, MYO1B, BTG4, UNC5B, PREP, CDK5R2, PTEN, HPCAL4, DNTTIP2, TEPSIN, HLA-F, CRBN, GPR39, COX10, GSTM1, PHETA1, MTX1, DYNC1H1, HAX1, MYOZ1, LACTB, MLLT10, EIF2AK2, ECHDC3, ARHGEF2, TXNRD1, GSX2, TOM1, SLC35G2, TMEM184C, DNAJB14, C14orf39, MECOM, UBE2F, PEG10, TBXA2R, TM2D3, CARD11, ASRGL1, SERPINB9, HNRNPA3, CDK12, GTF3C5, SCARF2, BBC3, NEUROG1, SNCA, PEG3, POLR2J, MATN2, NAT9, IFI30, MBIP, HUS1, SON, E2F5, SCD5, CSMD2, CLXN, LSM4, FNTB, S1PR5, FOXO1, LENG1, LHFPL2, EID2, POLG, ABCA3, TNFRSF10A, PCGF5, ZNF213, ZNF580, MDFI, SLC25A4, INSR, RNASET2, NPY1R, ZNF641, NCAPH, CH25H, NSUN6, HLA-C, EXO5, KIF9, RPS27A, SCAND1, ARHGDIA, CYB5R3, SPDYA, CD247, PIGO, RABIF, RBM39, PPARG, CTPS1, SKP2, NR2C1, LEO1, NAB2, BORCS5, PPP4R2, EIF5, FBXL12, ZDHHC6, NDUFAF6, MRPL21, PRCC, GNPTAB, MRPS23, ZSCAN9, ABCC8, PTPRU, BIK, SALL4, RBM5, SEPTIN1, RUSC1, ERBB2, NUP133, SLC36A4, TUBA4A, GRM7, TNFRSF11B, RPL7L1, SLC5A1, RSPH6A, RPS15A, RB1, RNF4, IGF2R, LAMP3, TMED3, CBLN4, PIGW, PPP1R13L, COASY, MAT2B, MYDGF, EMP2, CYP2R1, KIAA1191, FABP3, NPRL3, CRKL, H6PD, FLT4, CABCOCO1, LAMTOR2, RIF1, NFIL3, ACYP2, DIS3, HMGN3, CLIC6, ALX4, STK17B, ACAT2, MCM5, PPM1E, ZNF668, MAN1A2, DUSP18, DHX8, NEFM, FKBP3, ZNF124, ADCY4, MBP, TSPAN9, MTHFD1L, ANKRD37, ATP6V1H, TUG1, RNF141, HOMER3, ADAM8, ARNT2, CIRBP, KLK14, DCAF4L2, ABTB1, PPP1R10, MCF2L, HOXD4, CHFR, RAI14, POLE4, AMD1, LRRC61, SLC25A12, MITF, SUGP1, PARP4, BPTF, PDGFRL, FBXL2, P4HTM, RHOBTB3, ADRB1, SHMT1, TFAP2E, FZD3, NDUFA10, IL17RD, CYP46A1, BOD1, ELL3, GNA12, AXIN1, CHN2, C3orf52, DHX9, MSTO1, ZNF343, CORO2B, EPAS1, BUB1, ANXA11, SYNRG, ADAM22, CGRRF1, CAV1, SNAP29, CACNG3, SPAG6, APPBP2, CPNE7, PSMB3, TINF2, H2BC12L, MCOLN3, VIPR2, FOXG1, WFS1, KCNIP3, FKBP1A, INO80, MRPL19, TLK1, RND2, OSCP1, ZNF396, QDPR, SENP6, PRLR, SLC25A21, KLHL22, MGMT, CCDC88A, SEPHS1, TFRC, GLRB, SYK, FBXO6, CDC42EP1, WNT4, FLOT1, RCOR1, DLK1, ABCD3, WWP2, FBXO15, VPS37B, CBFB, ATF4, RNF149, TBCA, ESRP1, NMB, STIM2, CDH13, RDH14, DNM2, MSI2, VPS39, SHANK1, WWTR1, TUBA1B, PPP1R9A
